Paper: PMC8034907
Gene lists read by software from the paper's tables and supplementary files (Rummagene). Names were converted to human gene symbols, whatever the organism studied; row order is not kept.

Column: aging-13-202700-s002.xls-Sheet2-Unnamed_1
Caption: to less than 0.05, as shown in the volcano plot in Figure 3A and **Supplementary Table 1**
Genes (1483): SIT1, FAM163A, RPRML, CFHR1, FST, BPIFB2, KRT78, ADGRG3, SORCS1, RSPO2, FAM131C, SLITRK2, CD5, FXYD7, SLC6A13, IRX2, MLXIPL, CRHR2, PGA3, LRRC23, MAGEL2, KEL, PTPRCAP, IL9R, GAGE2A, CXorf49B, CD226, KNG1, LINGO2, ITIH4, LETM2, SYN1, SELP, KBTBD8, GRIK4, LHFPL4, CCL14, NOX5, PROK2, TP53TG3B, XCL1, TLR10, ARHGAP9, S100A1, SPRED3, MAK, MYH11, TBX5, LILRA3, GZMK, RIMS2, GLRA1, NIBAN3, TPSAB1, PRSS1, LRRTM4, ADAM11, GATA1, GHRL, EMC10, CFAP70, ZNF80, KLRG2, GNG2, RBFOX1, SLC8A3, MYO16, BAIAP3, GLIPR1L2, CD1C, TMEM59L, QDPR, FBXL16, FCRLA, DDN, CRYBA2, GABRB1, CAPN14, CASTOR2, GIPR, GDF1, SERTM1, SLC22A4, TAGAP, LRP1B, UNC5D, NAT16, BRINP2, PPP1R1A, PDE6G, EYA1, GAK, CDH18, HRG, SH2D1A, MTUS2, FAM107A, GBP6, CD99L2, GNMT, KLHL3, APOC2, UPB1, IRF4, ENDOU, SERPINA3, RPRM, OR5K2, RGS9, PTPRN2, DNAI3, LMO3, CFAP107, RHOH, FGF17, CSMD1, ADGRG2, SEC14L5, APLP1, MAPK12, P2RY10, PCDHGA3, DHRS2, DRC1, AMER3, HOXC13, GNAZ, ABAT, PDE3B, TRIM50, PTPRC, RBP2, GIMAP5, FCGR3B, NXPE4, DNAI7, ZGLP1, KNDC1, CD27, AQP4, ASGR2, HLA-DOA, OPRD1, LRTM2, ELOVL4, JAKMIP3, CACNB2, DIRAS2, MOB1B, GPER1, TCEAL2, KIF3A, GDF3, CFAP184, LY9, IL18RAP, PAGE5, NTNG1, NECAB2, SLC30A8, SLC35F3, FLG, RASGRP2, TRAF3IP3, KCNMB2, TSPAN19, FABP1, SPINK7, MAPT, RGS7, NFASC, POU6F2, EPO, NUGGC, FEV, MYO3A, SCRG1, GRIK2, CACNA1B, SMOC1, ARG2, CD1D, PPP1R16B, RTN1, GATM, ATP1A3, GUCA1C, MAMLD1, ADAMTS3, CIDEC, P2RY8, MGP, SVOP, FAM169A, MAP6, NFATC1, ACAP1, LRP11, VGF, DIRAS1, TTLL10, APOA2, RPTN, CDH26, PCP4, CD52, SLC25A53, CXorf58, NOVA1, ASB2, CD40LG, ATP2B2, PENK, SLAMF1, DNAI2, SOX15, KCNN2, MATK, SPANXC, SLC7A5, GZMB, MYH1, MAFB, PPFIA3, KRT81, UGT2B10, RRAD, CYP2E1, MAP7D2, CCDC40, GCH1, CALN1, SCML2, RASAL3, CR2, IL11, INSM1, CD28, DYNC1I1, MCOLN2, TMIGD2, DNASE1L3, ADCY1, LMO1, OR4C6, SRPK3, NEK5, CD70, LBP, IL2, KLK1, C1QL4, CHRDL2, GCNT1, TBC1D10C, XCL2, SPC25, SCUBE1, NAPB, SEZ6L2, VSTM2A, PCSK2, IGFL4, HPR, FCRL6, TRIM67, NCR3, RTBDN, AQP8, ALDH1A1, FABP2, CYP4F3, TIMD4, SI, MS4A8, SYNGR4, CPE, FBN3, GGTA1, CTRL, CFAP52, PTPN5, FOXD4L5, CD2, TUBB1, GPR142, CCL21, CYTIP, CEACAM4, TMEM179, CES1, HCN2, PAX5, MAP3K19, CYP2W1, USH2A, TKTL1, ODAD3, KLRC3, SERPIND1, SEZ6L, ASTN1, TAT, PCSK4, SLAMF6, DCC, CTSG, SLC2A1, GPR18, RAET1E, GBP5, LMNTD1, NBEA, FAM78A, ADAMTS8, CFAP46, GABRA1, PYROXD2, CNTN6, UCHL1, PATL2, TCL1A, SAMD15, NEFM, CELF4, ADAMDEC1, SERPINA11, EGR4, IL2RB, C4A, MADCAM1, RTP5, RGMA, ACTG2, CHRNB2, ANGPTL1, CCL16, PCSK1N, HS6ST3, HCN4, SLIT1, MTCL3, CIMIP5, BARHL1, AQP12B, SYT5, PGA5, AOAH, SLC4A8, PCDH8, CCR2, VWA5B1, ZNF683, GPR135, HDC, CXXC4, ERICH4, DPF1, GCK, SLC30A2, DSCAM, TMEM132D, RHOXF1, FGA, TNFRSF13B, ART3, MIA2, HLA-DQA1, FCRL2, PEMT, ISL2, GALNT9, HTR3A, SRRM4, CCR4, USH1G, LY6K, LY6H, EDN3, HS3ST3B1, GZMM, PYHIN1, BRSK1, DLG4, ITGAL, ABHD12B, SDS, GAGE1, JAKMIP2, CHST5, MAPK10, FOSL1, CCR7, ZNF483, NRCAM, CXCL11, CEACAM3, S100Z, LRRC37A3, EYS, RSPH4A, OR13A1, EFR3B, HAO1, AVPR1B, GLT1D1, PPP4R4, ELAVL3, ANKRD55, FNDC11, MS4A1, FOXD4L6, GIP, EBI3, PACSIN1, CRHBP, ZNF114, LILRB5, BSND, PCDHA6, SNX20, RNF222, CNTN2, LGI3, ARHGDIG, CNBD2, PPIL6, CPLX1, PRKCB, COL14A1, KCNJ3, F7, PAPPA2, GPR21, RUNDC3A, UTS2, DES, FOXB1, MYO18B, LRRTM2, P2RX6, LTA, KCNA3, KCNH2, MCF2L2, DPP4, IDO2, ZNF385D, GUCY2C, CRTAC1, TMEM151A, VIP, SLC7A10, TMIE, MYRIP, F2, ADCY10, UBASH3A, TDRP, CST5, DEFA6, ZP1, FBXO16, IGFBP2, AP3B2, CSF2RB, GRM4, P2RX1, IKZF3, ARVCF, ADGB, CCNA1, POU4F1, SYT9, CNTN1, DCAF12L2, RASGRF1, SCRT1, SPRR2A, SPACA3, DUSP26, SHISA7, FOXN4, TNFRSF17, CA10, SELL, ISL1, TOGARAM2, LOC728392, F10, MROH8, GNAO1, LRRK2, ARHGAP15, SCG3, SPTBN4, EML5, TPTE, AGBL4, NALF2, GABRR1, PHLDB3, GPR119, OGDHL, NPFFR2, ADH4, GPR6, GPR15, SSTR2, CIMAP3, REM2, CD7, NOS2, E2F7, DPP6, ARX, TNFRSF13C, ENPP2, S100G, CLUL1, SNCB, EML6, TMEM132B, WIF1, GAGE12D, PRB1, FGL1, MAGEA4, FBXO15, LKAAEAR1, WAS, NLRP6, UCN3, PDIA2, CORO1A, MGAM, RAB39B, CASP14, GRM5, B3GNT8, TMEM132E, TPPP3, ADCY2, SP140, AGAP2, PGLYRP2, CCL19, LTB, SLC7A14, TCTN1, ACE2, NMNAT2, CNR2, TNXB, CLEC9A, SNPH, ACVR1C, GABRB2, ATP1B2, REG4, ACOXL, SULT2A1, ORM2, CRACR2A, SGK3, GJD4, UBD, GRM7, GALNT13, GZMH, DAZ2, CELSR3, ORM1, PRKCQ, PCDHA4, KIAA1958, ADGRV1, REEP2, SNAP25, NKG7, SLC38A4, OXGR1, SCG2, ASPNAT, RAP1GAP2, PNMA8A, CD3G, ITK, EPHA5, CFAP276, SPEF1, DNAH9, ZDHHC22, CDH4, SLC26A3, APOH, C21orf58, CASKIN1, IQSEC3, TTLL9, CXCR4, MEP1A, GASK1A, MIEF2, DLK2, AK5, ISX, NPAS4, PRB2, GMFG, FCRL1, AMHR2, RUNDC3B, RIPPLY2, VIPR2, SLC4A10, BRINP3, UGT2B15, MUC21, LRRC10B, ABCA6, UNC79, ASRGL1, GPD1, GYPE, EFCAB6, LRAT, SAPCD1, HS3ST4, KCNK16, SDK1, PPP1R3F, INA, MAPK8IP2, RIIAD1, NME8, FCMR, GABRA3, GP2, STUM, PRIMA1, CACNA2D3, SLC39A5, CIMIP2A, PCDHA8, TMEM232, VPREB3, DAZ1, MEI1, CADPS, GPR158, ATCAY, CALHM6, KLHL14, PHF21B, IL12RB1, IGF2, SSTR5, ARRDC5, CDK5R2, MYL2, PRLR, PIGG, COL6A6, TNFSF14, CFAP57, CCDC181, SLC16A12, ZNF560, LRRC73, GZMA, FCRL5, MGAT4C, MT1G, PLG, CFAP54, HSPA6, DRC5, PAK3, PCGF3, CHRDL1, WFS1, FOLR1, PCDHB8, S100A12, DLL3, FAM222A, PTGIS, SYT4, SLC5A8, KLC3, ADAM29, KLRC2, GIMAP7, SLC45A2, KLRB1, GPR78, PI16, C11orf16, SGSM1, BTK, LRRN3, COX6B2, SLC26A11, KREMEN2, NKX6-1, GRM1, IL33, DCAF12L1, SEMA3D, GPR20, TMEM63C, MTTP, ANGPTL3, SDK2, GRIA2, SRL, CGB1, FGB, CTLA4, DYNLRB2, TSPEAR, MS4A14, SLC26A1, EEF1A2, MT1M, TMED8, SEZ6, ARG1, COL19A1, NDRG4, PCDHB4, DNAH7, GAGE2D, GPR174, CALY, BLK, DUSP15, PCDHA5, FBLN5, FCAMR, IFNG, MGARP, RADX, PRLHR, KCNH3, FLT3, SLC18A2, RUBCNL, DNAI1, PSTPIP1, SLC22A17, RFX6, AMER2, RAET1G, DDC, LHFPL3, PDZD4, C6orf58, PLD3, SNTG1, SAMD3, MS4A15, LRRC4, SPOCK3, CD53, BEND4, CNN1, P4HTM, DOCK3, GPR179, NSG1, SAXO2, RTN4RL1, C14orf39, ST18, MRGPRX3, PRDM12, NKX2-2, CLEC17A, ENPP6, KCNC2, CDH10, HBD, PABPC1L2B, CXCL13, KCNA6, ACTL6B, CYP4A11, HLA-DQB1, SPATA4, SLC6A4, SPANXB1, SERPINB13, KCNH6, TTR, DRC7, SALL1, GRHL3, SLC12A5, CFAP96, SELE, GRIA3, PGR, AMPH, CFAP65, TUBB2B, KCNJ6, GNAI1, WNT4, ABI3BP, COL25A1, CD48, FAM184B, CPNE4, FOXF1, TIPE3, CFAP20DC, PPP2R2C, EPHA6, DNAAF1, GRIK5, HAND1, ABCC8, ACMSD, ACTN2, CFAP77, EFCAB10, TMC8, KLK12, HOXD1, GHR, ANKRD7, SNAP91, L1CAM, SLITRK6, LRRC46, AFM, ZBTB32, GALNTL6, TTC9B, TBX21, GLYATL1, HPD, CD8A, TCERG1L, TTC8, GRPR, KCNA1, TRIM46, DZANK1, CDX1, LIN7B, DENND2A, TMEM86B, KCNJ10, KCNIP1, PELI3, FAM135B, PAGE2B, PPBP, CAMK2B, PRRT4, NEURL1, CIBAR2, ALX1, CHRM2, CDHR1, CMTM2, ADGRF3, MLN, LPO, AFF2, PARM1, ARFGEF3, CACNA1I, DGKQ, SERPINA1, S100A8, DNAJC6, ABTB3, KIT, G6PC1, ABHD15, FSTL4, PIK3R5, CCR5, TSPAN11, RAB36, ICA1L, FKBP2, GPR153, DAZL, C1QTNF8, KIF5C, DISP2, MAST1, HAP1, PRR7, BTLA, KIR3DL1, NAA20, COL26A1, TTC23L, ERVFRD-1, TMPRSS9, TESPA1, TTC24, TP63, LEFTY2, CNTN5, SCGB1A1, KISS1R, GLS, PRRT3, SYNDIG1, RFPL2, KCNMB1, BSN, SPATS1, CD22, PLAC8L1, MAGEA1, ERP27, FCER2, C12orf76, PNMA2, RASD1, GPR150, DNASE1, SYP, C6orf118, SERPINF2, ITM2A, UMOD, ZFR2, SYT14, ADH6, RSPO1, EVI2B, ZNF34, CD8B, RNF182, PRR29, VCX3A, NKAIN1, TMEM130, MDH1B, CLSTN2, CDH19, SULT1A2, CA1, KCNC1, PLK2, KIF1A, OSBPL6, GAGE4, LYPD3, FYB2, ZNF467, KCNG1, TLL1, GRIA4, ARMC3, SPTB, MYLK2, APBB1, CFP, PGLYRP1, CD38, CD69, FMN2, CGB8, CD96, TRAT1, SLC2A2, GJD2, NRAP, NEFL, RIBC1, DMRTC1B, DHDH, PTPN7, MUC12, RTL5, FTCD, LILRA5, FAM167A, CCL26, HP, RIMBP2, ATP2A3, TNIP3, KIF5A, SPRR2D, FBLL1, ACSBG2, TBX10, ADH1B, CD37, STAP1, MGAT5B, PCP2, SIGLEC10, SLC10A2, HS6ST2, CD72, PDK4, PTGER2, ID1, CLDN6, KIAA1549L, GP1BA, CEP126, AKAP7, MSTN, CYP1A2, CLGN, EPOR, CUZD1, IGFBPL1, CCDC69, HCLS1, ZC3H12D, UNC80, KLHL6, HCN3, LCK, MAPK8IP1, CFAP157, ELAPOR1, NTRK1, NOL4, XPNPEP2, GRIP2, CACNG7, JAML, GPR162, IGF1, MAGI2, SCNN1B, SLFN12L, PDE8B, KCNA5, DCANP1, SCAMP5, RPL39, PSMA8, TMEM61, PPP1R42, TSPAN33, IRX1, ALDOB, GPR148, FAM20A, BCAM, CFAP43, RASA4, CHL1, KIAA0319, ATP8A2, PCDHA11, SH3GL3, CHRNG, UBE2QL1, RUNX3, CACNG1, ATP4A, EOMES, AMY2B, KCNB1, TMEM145, TMEM190, USP27X, TRIM9, DDX53, CXorf65, ENPP7, KCNJ11, CDH12, TEKT4, ZNF705A, SYCP2L, LYVE1, TMED6, CUX2, XKR7, PODXL2, LDLRAD1, ASXL3, TXK, RBPMS2, TEKT2, INSL5, VWA7, IKZF1, SERPINA6, SLC35F4, CLEC4E, INSYN1, CFAP61, GNG4, GUCA2B, STK32A, LIMD2, PLEKHN1, ST8SIA5, SERPINI1, TRPM3, SCRT2, RTL1, C7orf57, KSR2, RNASE6, TUSC3, FAM216B, GJA3, MYBPC2, DIO3, CPA3, SRCIN1, PAX1, PAX6, CARMIL3, FAM171A2, SRARP, CHI3L2, CLCA2, LIPJ, CDH8, TIGIT, CTNND2, MYOCD, LAX1, FASLG, PKHD1L1, CACNG2, FGFBP1, OSBP2, GPX3, RAB3A, HLA-DRB5, CACNA1D, TPO, TENM1, RSPH10B2, CNR1, ABCG5, CAPN11, C8B, ASB16, CELF6, KL, PACRG, RNF17, MYBPC1, LAMA5, CNIH3, LCT, CMA1, SLC7A8, NPY1R, POU2F2, CCDC87, SHANK1, ALOX15, ADH1A, COL2A1, MCOLN3, DPY19L2, QPCT, CLEC4C, KLRK1, HSPB7, CLEC10A, BTBD17, MSANTD1, MTMR7, ATG9B, MED12L, PLPPR1, CEACAM19, ABCA9, MPP2, SLC8A2, PRKCG, PDCD1, NGFR, MAP4K1, REC8, PCDHA1, ZNF185, ROPN1L, STX1A, CFAP53, CXCL9, SLC29A4, NSG2, CLPS, KCNB2, IL24, TPPP, CABP1, SLC18A1, KASH5, SMYD1, GUCA2A, MYT1, PLA2G2D, KLHL41, C22orf42, CXCR2, PROC, CATIP, C1orf141, SLC49A3, FABP4, CCDC183, FZD9, MS4A10, SUSD4, ARHGAP39, KCNJ2, CD6, CFC1B, FAM81B, ITGA2B, SLC22A10, CNNM1, SIGLEC14, GABRB3, RGS4, CRYAB, IL4, ZMYND10, PRSS37, NXPE1, CCR6, MAB21L4, AJM1, DSCAML1, DEFA5, KLRF1, DRC2, CCDC13, REG1A, PTHLH, ST8SIA1, PARVG, DLGAP3, CST7, SLC9A9, LRRIQ1, DAB1, NOXRED1, KCTD4, TMEM52, PRF1, PDZD2, TTLL6, WSCD1, ZBBX, GLYATL3, SYNE3, CELF5, SPAG6, PTPRT, DLGAP2, PTPRN, RSPO3, PPY, ACKR5, MCMDC2, TP53I13, ATRNL1, GPR65, MEDAG, RIC3, WDFY4, ADH7, GPR171, GPRIN1, YIPF7, GRM8, CFAP161, NXF2, PGA4, CCL5, RIPOR2, SLC2A4, SPMIP6, CPLX2, BRS3, RXFP3, TMEM236, GRIN2B, NXF2B, OR2L13, CHST9, SSTR3, ALPG, SLC22A16, AMY1A, APOBEC3H, NRG1, EFNB3, ACKR1, ADAMTS18, THEMIS, XKR4, RPH3AL, LILRB2, RFPL1, STC2, GPLD1, CASQ1, PRODH2, CYP46A1, AGT, SERPINB3, ST6GALNAC5, CDKL2, PCLO, CTXN2, DNAH6, LRRC24, BEX1, CRMP1, CFAP144, CDH17, TTC29, NCAM1, C16orf89, GFRA1, ODAD4, ALB, PEG3, MFAP4, MT1H, APOA4, SERPINA12, DPPA4, SASH3, CD79B, IL1RAPL1, RDH12, MAP3K15, CFAP47, SLC12A3, TRPC7, JPH3, P2RY14, TYR, C9orf43, CHRM4, SIRPG, SERPINA10, HLA-DOB, CD247, CELF3, KRT79, MSI1, CD79A, TCAP, CCDC184, RLBP1, GSTA2, GNAS, GALR1, FOXJ1, RGL4, PPM1E, CCDC158, CLEC4D, POPDC3, AQP3, C9, CFAP251, FRRS1L, CACNA1A, CNIH2, ADCY5, TLCD3B, ANKS1B, TIFAB, FFAR1, FCER1A, WDR17, RSPH9, KLRC1, TMEM260, MUSK, SLC34A3, CYP3A4, GAPT, SCG5, CRH, SLAMF9, OR52N4, ERO1B, CPO, CHD5, PGM5, ALPI, CFAP90, STXBP5L, GREM2, NYAP1, PRSS3, CXCR6, TPSB2, CLCA4, TMEM156, BDKRB1, C14orf132, C2CD4A, RFX2, KLKB1, GC, GPR149, GPR19, PPP2R2B, ATP8A1, ZG16, TEX11, ISM2, RIMS4, MYOT, TEKT1, CHGB, CD3D, SYT7, CHGA, PTGES, SLC6A17, KCNQ3, OSR1, NOS1, SYT3, CCDC74B, NDST4, DEPP1, SYNM, UNC13A, MYL7, TNFSF8, CXCR5, CAPSL, SLC7A2, CSDC2, CDHR3, CCKAR, PLCXD3, GPRASP1, RCSD1, SH3GL2, CIMAP1D, LMX1B, APOB, TACR2, FCRL3, FMO2, CD19, LRP2BP, ZAP70, LRRC4B, SSTR1, FYB1, CD3E, LOXL4, ACSL6, PLCH2, MOBP, NEK10, RPGRIP1, CACNA2D2, PCDHA2, VWA5B2, GPR55, TMEM74B, FBP2, ICOS, DNER

Column: aging-13-202700-s002.xls-Sheet3-Unnamed_1
Caption: to less than 0.05, as shown in the volcano plot in Figure 3A and **Supplementary Table 1**
Genes (246): SLC2A1, ADH6, ATP2B2, SLC7A8, SLC26A1, ABCG5, KCNJ6, CACNG1, NOS1, PDE8B, SI, ELOVL4, SLC30A8, SLC7A10, ACE2, SLC18A2, SLC9A9, SLC25A53, GUCY2C, UGT2B15, COX6B2, CACNA2D3, CACNB2, ALDOB, ALOX15, GABRB3, MGAT5B, SVOP, CLCA4, CACNA1D, GLRA1, LCT, HCN2, KCNA6, GLS, SULT1A2, FTCD, SCNN1B, CYP2W1, CHRNG, SLC10A2, PLCXD3, RDH12, SLC29A4, KCNN2, ATP1A3, TRPM3, MCOLN3, PIGG, ADCY10, B3GNT8, PGM5, SLC5A8, ABAT, ADCY2, ASPNAT, CYP2E1, ACSL6, GABRB1, GPD1, FBP2, SLC35F4, SLC16A12, DGKQ, P2RX1, MGAM, GALNT9, KCNG1, GLT1D1, ENPP7, CA1, G6PC1, CYP3A4, HS3ST3B1, AMY2B, CYP4A11, PLA2G2D, KCNA5, GPX3, ATP4A, KCNC1, KCNA1, ADH1B, KCNJ10, ACSBG2, KCNJ11, SLC4A10, KCTD4, ACMSD, SLC26A3, SLC34A3, HS6ST2, KCNQ3, DHDH, GRIA3, KCNMB2, HS6ST3, SLC8A3, NMNAT2, PEMT, CACNA1B, P2RX6, UGT2B10, PTGIS, GCNT1, KCNH6, GABRR1, CACNA2D2, CA10, SLC18A1, FMO2, CHRNB2, ENPP6, NDST4, SLC8A2, SLC30A2, HPD, DIO3, ADH4, ABCA6, CACNG2, ACOXL, SLC7A5, KCNH2, SLC6A17, SLC22A17, SLC7A2, GRIK5, ABHD12B, ATP1B2, KCNH3, HAO1, GRIA4, SLC4A8, HDC, GPLD1, SULT2A1, GRIN2B, OGDHL, LRAT, FOLR1, QDPR, CHST9, ST8SIA5, ASRGL1, TPO, ARG1, AQP12B, BSND, DHRS2, SDS, CACNA1I, KCNJ2, ADCY1, PRODH2, ATP8A1, GABRB2, PLD3, ADCY5, SLC2A2, PDE6G, TRPC7, PLCH2, GRIK2, CYP4F3, ADH1A, GABRA1, ADH7, ABCC8, KL, KCNMB1, AOAH, GALNTL6, GABRA3, AQP4, MTTP, SLC2A4, GCH1, ENPP2, ABCA9, SLC7A14, PDE3B, SLC12A3, ID1, CHI3L2, GATM, PTGES, AK5, GALNT13, SLC12A5, HCN3, GSTA2, MCOLN2, ALDH1A1, TAT, TYR, SLC45A2, ST6GALNAC5, HCN4, SLC26A11, SLC38A4, KCNB2, KCNA3, KCNK16, KCNC2, CLCA2, GLYATL1, CES1, GRIK4, KCNB1, SLC22A16, CHST5, AQP8, SLC6A13, TKTL1, SLC35F3, GRIA2, CACNG7, ARG2, AQP3, SLC39A5, ATP2A3, CYP1A2, HTR3A, NOX5, SLC49A3, CYP46A1, MGAT4C, GCK, LIPJ, CACNA1A, PIK3R5, LPO, ST8SIA1, SLC6A4, SLC22A4, HS3ST4, GNMT, DDC, KCNJ3, IDO2, ATP8A2, MDH1B, AMY1A, UPB1, NOS2
